Paper: PMC11462979
Gene lists read by software from the paper's tables and supplementary files (Rummagene). Names were converted to human gene symbols, whatever the organism studied; row order is not kept.

Column: CAS-115-2893-s002.pdf-0-Unnamed_0
Genes (9): MRGPRF, CAVIN1, CNN1, ANXA6, ACTA2, PDLIM7, TAGLN, EFEMP2, TGFB1I1

Column: CAS-115-2893-s003.docx-0-Gene_symbol
Genes (20): ADAMTS2, COL1A1, VCAN, TAGLN, TGFB1I1, RAB31, COL5A1, ANXA6, ASPN, THBS2, EFEMP2, CNN1, ACTA2, SPARC, PDLIM7, CAVIN1, MRGPRF, POSTN, COL3A1, COL1A2
